Gene lists read by software from the paper's tables and supplementary files (Rummagene). Names were converted to human gene symbols, whatever the organism studied; row order is not kept.

Genes (671): AAGAB, AARS2, ABCA8, ABCB1, ABCB11, ABCC11, ABCC8, ABCG5, ACAA1, ACOT12, ACRV1, ADAR, ADCY3, ADSS2, AGMO, AGPAT1, AGPAT4, AGT, AIDA, AIFM1, AIPL1, AK9, ALDH6A1, ALG5, ALG9, ALKBH1, ALKBH2, AMACR, ANGEL2, ANGPTL2, ANKFY1, ANKLE2, ANKRD28, ANKRD52, AOAH, AP2S1, APCDD1L, APH1A, APOA1, APOA2, ARHGDIB, ARHGEF39, ARID4B, ARL15, ARVCF, ASAH2, ASB14, ASB17, ASB9, ASMTL, ATG12, ATP6V1D, ATXN1, AXIN2, AZI2, B3GALT2, BAIAP2L2, BATF2, BATF3, BBS7, BEND5, BSCL2, BTBD18, C10orf120, C1QL3, C1orf141, C1orf198, C3orf62, C6orf118, C6orf52, C8B, C9orf78, CAB39L, CALN1, CAMK1, CAMK2N2, CAPN13, CAPN8, CAPRIN2, CASKIN2, CBR4, CCDC148, CCDC158, CCDC169-SOHLH2, CCDC175, CCDC177, CCDC191, CCDC59, CCDC73, CCDC89, CCDC90B, CCR1, CD200R1L, CD207, CD34, CD84, CDC42EP4, CDH24, CELSR1, CEP19, CEP290, CH25H, CHID1, CHRDL1, CHRNA1, CHTF8, CIT, CLEC7A, CLRN1, CLTB, CLTCL1, CNFN, CNOT4, COL17A1, COMMD6, COPS5, COTL1, COX7A2, CPA6, CPNE4, CRACDL, CREB3L2, CRIP3, CRMP1, CRY1, CSN2, CSPG5, CSRNP2, CSRP1, CSTF2T, CTAGE9, CUZD1, CYP1A1, CYP26B1, CYP2A7, CYP3A7-CYP3A51P, CYTL1, DACT2, DCLRE1A, DCP1B, DDC, DDX5, DENND6A, DEXI, DFFA, DGKK, DIRAS3, DIS3, DKK4, DNAAF10, DNAH5, DNAI4, DNAJB7, DNAJC17, DNMBP, DUS1L, DUSP11, DUSP15, DUSP18, DVL1, EBF3, EGLN3, EGR4, EIF3H, EIF4A3, EIF4E3, ELFN2, ELOA2, ELP1, ENPP5, ENTHD1, EPB41L2, EPB41L4B, EPM2AIP1, ERC2, ERG28, ERH, ESRRG, ESYT2, ETHE1, EVC2, F2RL2, F5, F8, FA2H, FABP3, FAHD2B, FAM107A, FAM120AOS, FAM120C, FAM135B, FAM13A, FAM186B, FAM217A, FAM220A, FAM229A, FAM3D, FAM9B, FASN, FASTKD4, FBL, FBXO8, FEZF2, FGD1, FGF1, FGFBP3, FLG, FNIP1, FOXA1, FSAF1, FTHL17, FYB1, GAK, GCC1, GCK, GCM2, GCNT7, GDAP2, GDPD4, GEMIN5, GFOD1, GGT7, GJC1, GKAP1, GKN2, GLTP, GMFB, GNA14, GNS, GOLPH3, GOLPH3L, GON4L, GOPC, GPATCH2, GPCPD1, GPR151, GPR161, GPRC6A, GRID1, GSDMC, GSDME, GSPT1, GZMB, HARS1, HDAC8, HEATR1, HEATR5A, HERC4, HGD, HHLA1, HIBCH, HIPK2, HK3, HPGDS, HPS1, HRAS, HRH3, HRK, HSPBAP1, HSPD1, HTR1B, HTR2B, IFT27, IFT70A, IGSF11, IGSF22, IGSF8, IL12RB1, IL22RA2, ILDR2, IMMT, INHBA, INSL5, INSYN2A, INSYN2B, INTS12, INTS14, INTS7, IP6K1, IQCF5, IRS1, IRS4, ITGA11, ITPKB, KANK4, KANSL3, KBTBD3, KCNE5, KCNJ4, KDM5A, KDM5C, KIAA0319, KIAA1143, KIF12, KIF18A, KLHL13, KLHL14, KLHL27, KLHL28, KLLN, KLRG2, KMT5B, L1CAM, LANCL1, LBHD1, LCT, LDHB, LGALS3BP, LGR4, LHFPL4, LIPT2, LKAAEAR1, LMBR1, LMBRD1, LMO2, LMOD3, LMX1A, LOXL3, LPAR3, LRP11, LRRC2, LRRC53, LRRIQ3, LRRTM1, LRTM1, LSM12, LTAP1, LYSMD3, MAB21L1, MAFA, MAGOHB, MAK, MAP3K19, MAP7, MAPK9, MCEE, MCM3AP, MCM9, MCOLN3, MDH1B, MED16, METTL18, MEX3A, MGLL, MICAL1, MINDY4B, MMD, MORC1, MORN3, MOXD1, MPLKIP, MPPED2, MRFAP1L1, MRPL36, MRPS33, MS4A4E, MSS51, MT1HL1, MTHFR, MTIF3, MTMR11, MXD3, MYBPC3, MYL7, NACA2, NAP1L5, NBAS, NCAPG2, NEK4, NEXMIF, NFATC2, NID1, NME9, NOC3L, NOL4, NOS1, NPC1, NPHP1, NPHS2, NPRL2, NPTXR, NRDC, NRG4, NRIP3, NRL, NSMCE4A, NUAK2, NUDT6, OCA2, ODC1, OPN3, OR10X1, OR2AE1, OR51S1, OR5V1, OR8B12, ORC2, ORC5, OSBPL1A, OSTM1, OTOF, OTUD7B, OXCT1, P2RY4, P4HA2, PAFAH1B3, PANK3, PAPOLB, PARP12, PBOV1, PC, PCLO, PCSK1, PDAP1, PDGFRB, PDZK1, PEAK1, PECR, PEX11A, PEX19, PGAM4, PGLYRP3, PGM3, PHC3, PHLPP2, PID1, PIGF, PIM2, PIP4K2A, PITPNM3, PITX3, PLAAT3, PLAUR, PLEKHG5, PLPPR5, PLXNA4, POLR2D, POMC, POMGNT2, PPIAL4G, PPP1R15B, PPP1R3A, PPP3CA, PRELID3B, PREPL, PRF1, PRICKLE2, PRKACG, PRKN, PRLHR, PSAPL1, PSMD10, PTBP3, PTGES3L-AARSD1, PTGS2, PTPN21, PTPN7, PTPRB, PXDN, PYM1, QRFPR, RAB17, RAD18, RAD21, RAD51AP2, RANBP3, RARG, RBM41, RBM4B, RBP4, RCC2, REEP5, RELN, REV1, RFLNB, RFTN1, RGS16, RGS8, RHEB, RHPN2, RIT1, RLBP1, RLIM, RMDN1, RNF103, RNF186, RNPS1, RPL10L, RPL12, RPL24, RPS10-NUDT3, RPS19BP1, RSBN1, RTL5, SAMD1, SAMD14, SAMD9, SARDH, SCAF4, SCARB1, SCARB2, SCFD2, SCML4, SCN10A, SCN3A, SDR42E1, SDS, SEC23A, SEMA7A, SETD2, SF3B5, SFPQ, SGCB, SGSH, SH2D5, SHPRH, SIAH3, SIKE1, SIL1, SIRT6, SIRT7, SLA, SLC10A6, SLC15A1, SLC16A8, SLC19A2, SLC25A12, SLC25A17, SLC25A19, SLC25A30, SLC25A40, SLC30A10, SLC35F2, SLC38A8, SLC4A11, SLC5A12, SLC67A2, SLC75A1, SLFNL1, SMARCC1, SMIM7, SNCA, SNRPB, SNTA1, SOHLH1, SPICE1, SPINK2, SPMIP5, SRPK2, SSR2, STARD10, STIMATE, STK17B, STK32C, STRADA, SUGP2, SULT2A1, SUSD4, SVOPL, SYT2, TADA1, TAF12, TAL1, TAS2R19, TAS2R38, TBC1D16, TBL2, TC2N, TCP1, TERF2, TEX13A, TEX47, TGDS, TGFA, THAP10, THEMIS, THOC1, THUMPD2, TIMCC, TIMM9, TM4SF20, TMCC3, TMED4, TMEM163, TMEM167A, TMEM168, TMEM205, TMEM237, TMEM59, TMEM60, TMEM74B, TMEM81, TMEM87A, TMIGD2, TMPRSS11D, TMPRSS5, TNFRSF25, TNNC1, TOMM70, TOPORS, TPGS2, TPMT, TPRX1, TRAF1, TRAPPC6A, TRDN, TRERF1, TRIM11, TRIM45, TRIM62, TRIM66, TSC22D3, TSPAN12, TSPYL1, TTC13, TTC32, TUBB2B, TUBE1, TWF1, TXNDC16, TYSND1, TYW5, UBAP2, UBE2G1, UBE2V1, UBTD2, UCK1, UCP3, UGGT2, UGT3A1, UIMC1, ULBP3, UQCC6, USH2A, USP28, USP48, VAT1, VGLL4, VHLL, VPS39, VPS72, WASF1, WASHC5, WDFY3, WDR77, WDR91, WDSUB1, WIF1, XRCC2, YIPF1, YIPF5, YPEL1, YWHAG, ZAR1L, ZBED3, ZBED8L, ZBTB20, ZC3HAV1, ZC3HC1, ZFP36L2, ZNF644, ZNF697, ZNF704, ZNF772, ZNF821, ZNF883, ZSCAN31, ZSCAN32, ZSCAN5A, ZSWIM5, ZUP1
Column: pnas.1910278117.sd03.xls-Sheet1-Downstream_REV_Symbol

Genes (2140): A3GALT2, AASDHPPT, AASS, ABCA1, ABCA3, ABCA4, ABCA9, ABCB5, ABCB7, ABHD2, ABHD3, ABI3BP, ABL2, ABLIM1, ABTB2, ABTB3, ACACB, ACBD3, ACER2, ACIN1, ACOT12, ACOX2, ACP3, ACP6, ACSL4, ACSL6, ACTN2, ACTR3B, ADAM12, ADAM9, ADAMTS14, ADAMTS16, ADAMTS17, ADAMTS2, ADAMTS6, ADAMTS7, ADAMTS9, ADAMTSL1, ADAMTSL3, ADARB1, ADCY1, ADD2, ADD3, ADGRG6, ADGRG7, ADGRL2, ADGRL3, ADGRV1, ADIPOR2, ADSS2, AFAP1L1, AFF2, AFF3, AFG2A, AGAP6, AGBL1, AGBL4, AGER, AGFG1, AGK, AGL, AGO3, AHI1, AHR, AHRR, AIDA, AIF1L, AIG1, AK4, AK5, AKAP1, AKAP11, AKAP13, AKAP6, AKAP7, AKR1D1, AKT3, ALMS1, ALOX15, ALPK2, ALS2CL, AMBP, AMFR, AMMECR1L, AMPH, ANAPC1, ANAPC10, ANGPTL1, ANK3, ANKAR, ANKDD1B, ANKHD1, ANKHD1-EIF4EBP3, ANKRD11, ANKRD13C, ANKRD18A, ANKRD29, ANKRD31, ANKRD36, ANKRD36C, ANKRD55, ANKS1B, ANO10, ANO4, ANO6, ANP32E, ANTXR1, ANTXR2, ANXA5, AP1B1, AP1G1, AP2A2, AP3B1, AP3S1, APBA1, APBB1IP, APLP2, AQP7, ARB2A, ARFGEF2, ARFGEF3, ARHGAP15, ARHGAP18, ARHGAP24, ARHGAP26, ARHGAP27, ARHGAP35, ARHGAP4, ARHGAP40, ARHGEF10L, ARHGEF33, ARHGEF7, ARID1B, ARID4A, ARID4B, ARL15, ARL6, ARMH3, ARPC1A, ARPP21, ARSF, ARV1, ASAP2, ASB11, ASB9, ASH1L, ASTN1, ASTN2, ASXL3, ATAD2B, ATE1, ATF7IP, ATG4A, ATG7, ATL1, ATL2, ATL3, ATP11C, ATP1A2, ATP1B3, ATP2B2, ATP5MF, ATP5MF-PTCD1, ATP6V0A4, ATP6V1B1, ATP6V1E1, ATP6V1H, ATP7A, ATP8A1, ATP8A2, ATP9A, ATP9B, ATRNL1, ATRX, ATXN1, ATXN10, ATXN7, AUTS2, AVIL, AXDND1, AXL, B3GALNT2, B3GALT5, B3GAT2, BACE2, BAIAP2L2, BANK1, BANP, BARD1, BAZ1A, BAZ2B, BBOX1, BBS1, BBS9, BBX, BCL2L14, BCL9, BICC1, BICD1, BICDL1, BLOC1S5, BMAL2, BMP2K, BMPER, BMPR1A, BOK, BORCS7, BPIFB4, BRCA1, BRCA2, BRINP3, BRIP1, BROX, BRPF1, BRWD1, BRWD3, BSDC1, BSN, BSPH1, BTAF1, BTBD1, BTBD9, BTRC, C10orf143, C10orf67, C11orf24, C12orf75, C14orf132, C16orf95, C1D, C1R, C1orf21, C2CD2, C2CD3, C2orf78, C2orf92, C3AR1, C3orf49, C3orf85, C4orf36, C4orf50, C5, C9, CA10, CAB39L, CABIN1, CACHD1, CACNA1A, CACNA1C, CACNA1D, CACNA1E, CACNA2D3, CACUL1, CADM2, CADM3, CADPS, CALCRL, CALD1, CALML4, CAMK1D, CAMK2B, CAMK2D, CAMK4, CAMKMT, CANT1, CAP2, CAPN3, CAPN9, CARD14, CASK, CASP8, CAST, CASTOR2, CASZ1, CATSPERE, CBFA2T2, CBX6, CC2D2A, CCDC144A, CCDC178, CCDC18, CCDC185, CCDC186, CCDC34, CCDC40, CCDC57, CCDC60, CCDC63, CCDC66, CCDC73, CCDC77, CCDC85A, CCDC91, CCN4, CCNB1, CCR3, CCSER1, CCT3, CD160, CD1B, CD200R1, CD2AP, CD55, CDC14A, CDC42BPA, CDC50A, CDC73, CDH11, CDH12, CDH13, CDH18, CDH2, CDH23, CDH8, CDHR4, CDK14, CDK19, CDKAL1, CDKL1, CDKL4, CDKN2A, CDPF1, CDV3, CDX1, CDYL, CDYL2, CELF4, CELF5, CELSR1, CEMIP, CENPC, CENPI, CENPP, CEP112, CEP164, CEP170, CEP295, CEP350, CEP44, CEP63, CEP70, CEP72, CEP85L, CEP97, CFAP141, CFAP20DC, CFAP299, CFAP43, CFAP47, CFAP54, CFAP90, CHAF1B, CHCHD3, CHCHD6, CHD4, CHGB, CHID1, CHMP1B, CHN1, CHRDL1, CHRM2, CHSY1, CHURC1-FNTB, CIB4, CIITA, CLASP2, CLEC16A, CLEC9A, CLSTN2, CLTA, CLTC, CLYBL, CMC1, CMYA5, CNEP1R1, CNGB3, CNN3, CNNM2, CNOT4, CNOT6L, CNTN3, CNTN4, CNTN5, CNTN6, CNTNAP2, CNTNAP3B, CNTNAP4, CNTNAP5, COG2, COG3, COL12A1, COL15A1, COL17A1, COL19A1, COL22A1, COL23A1, COL27A1, COL28A1, COL4A5, COL4A6, COL6A6, COL8A1, COL9A1, COLEC12, COMMD1, COPA, COQ10A, COQ8A, CORIN, CORO2B, COX16, COX7B2, CP, CPAMD8, CPD, CPEB4, CPED1, CPN1, CPNE4, CPQ, CPS1, CPSF6, CPSF7, CR2, CRACD, CREB5, CRIPT, CRPPA, CRX, CRYBG1, CRYBG3, CSGALNACT1, CSMD1, CSMD2, CSMD3, CSNK1G2, CSNK2A2IP, CSPG5, CSPP1, CSRNP3, CSTF3, CTBP2, CTCF, CTNNA2, CTNNA3, CTNNAL1, CTNND1, CTPS2, CUL5, CUL9, CUX1, CUX2, CUZD1, CWF19L2, CYB5B, CYP1A2, CYP2E1, CYP2J2, CYP3A4, CYRIB, CYTH3, CYYR1, DAB1, DACH1, DACT1, DACT2, DAG1, DAGLA, DAZL, DBF4, DCAF12, DCAF8L2, DCDC1, DCDC2, DCDC2C, DCLK1, DCLRE1C, DCP2, DCT, DDAH1, DDHD2, DDR2, DDX1, DDX17, DDX5, DEK, DELE1, DENND11, DENND1A, DENND2B, DENND4C, DENND5B, DEPDC5, DGAT2L6, DGKD, DGKH, DGKI, DGKQ, DHRS12, DHX9, DIAPH1, DIAPH2, DIAPH3, DIO1, DIP2A, DISC1, DLG2, DLG4, DLGAP4, DMD, DNAAF11, DNAAF9, DNAH10, DNAH12, DNAH14, DNAH6, DNAH8, DNAH9, DNAI3, DNAI4, DNAJA4, DNAJB13, DNAJC1, DNAJC25, DNAJC25-GNG10, DNAJC27, DNER, DNM1L, DNM3, DNMT3A, DOC2B, DOCK1, DOCK11, DOCK2, DOCK3, DOCK7, DOCK9, DPF3, DPP10, DPP6, DPY30, DPYD, DSC3, DSCAM, DSCAML1, DSE, DST, DTL, DTNA, DTWD2, DUSP22, DYNC1LI1, DYNC2I1, DYNLT5, DYRK1A, DYRK1B, DZANK1, DZIP1, EBF1, EBI3, ECT2L, EDA, EDDM13, EDN1, EDNRB, EEFSEC, EFCAB11, EFCAB3, EFCAB8, EFL1, EFNA4-EFNA3, EFR3B, EFTUD2, EHBP1, EIF2B3, EIF2S1, EIF4G1, EIF4G3, ELAVL2, ELK4, ELL, ELMO1, ELMOD3, EML4, EML6, EMP2, ENAH, ENAM, ENOX1, ENOX2, ENPP2, ENPP3, ENTHD1, ENTPD7, ENTREP1, EPB41, EPB41L4A, EPB41L5, EPHA3, EPHA5, EPHA6, EPHX1, EPN2, EPRS1, ERBB4, ERC1, ERC2, ERG, ERICH3, ERO1A, ERO1B, ESPL1, ESR1, ESRRG, ESYT2, ETV3L, EVC, EVI5, EXD2, EXOC2, EXOC3L2, EXOC6B, EYA4, EYS, F5, FABP3, FAF2, FAM110B, FAM120A, FAM120B, FAM133B, FAM13A, FAM13C, FAM153A, FAM168A, FAM174B, FAM184A, FAM185A, FAM186B, FAM194C, FAM229B, FAM24B, FAM3D, FAM47E-STBD1, FANCC, FANCI, FAR2, FARP1, FARS2, FARSB, FASN, FASTKD2, FAT2, FAXDC2, FBLN1, FBLN5, FBRSL1, FBXL17, FBXL3, FBXL7, FBXW11, FBXW8, FCER1A, FCGBP, FCHO2, FCHSD2, FCRL2, FCRL3, FERMT1, FGD5, FGF11, FGF16, FGF2, FGGY, FHAD1, FHIP1A, FHIT, FHOD3, FIRRM, FLG2, FLT1, FMN2, FMNL2, FMNL3, FMO1, FNBP1, FNDC1, FNTB, FOCAD, FOSL2, FOXE3, FOXN3, FOXP1, FOXP2, FPGT-TNNI3K, FRAS1, FRK, FRMD1, FRMD4A, FRMD4B, FRMPD4, FSD1, FSTL5, FTCD, FUNDC2, FUT8, FXN, G3BP1, GABRG2, GAK, GALNT13, GALNT14, GALNT15, GALNT17, GALNTL5, GALNTL6, GAN, GAREM1, GATA3, GATAD2B, GBE1, GBF1, GCK, GCNT2, GCSAM, GFPT2, GFRA1, GFRA4, GHR, GIGYF2, GIMAP8, GIT2, GLB1, GLCE, GLI2, GLI3, GLS, GMDS, GNAL, GNAO1, GNAQ, GNAS, GNE, GNG12, GNG4, GNL3L, GNPAT, GOLGA1, GOLGA3, GOLGB1, GOLIM4, GORAB, GPAT4, GPATCH1, GPATCH2, GPATCH2L, GPC5, GPC6, GPHN, GPM6A, GPN1, GPR156, GPR158, GPR180, GPR19, GPR39, GPRIN3, GPSM1, GRAMD1C, GRAMD4, GRB10, GRB2, GREB1L, GREM2, GRHL2, GRIA3, GRID2, GRIK1, GRIK4, GRIN2B, GRIP1, GRK3, GRM1, GRM7, GRM8, GSG1L, GSK3B, GSN, GSS, GSTCD, GUCY1A2, GUCY2F, GYS1, H3-5, HACE1, HADHA, HARS2, HAS1, HAT1, HCN1, HCST, HDAC5, HDAC9, HEBP2, HECW1, HECW2, HELLS, HELZ, HERC2, HERC6, HERPUD2, HFM1, HHAT, HHLA2, HIBADH, HIC1, HINT3, HIPK2, HIRA, HIVEP1, HK2, HLCS, HMCN1, HMG20A, HMGN5, HNF1A, HNF4A, HNRNPC, HNRNPUL2, HOATZ, HOOK1, HORMAD1, HP1BP3, HPS3, HPSE2, HRH4, HS3ST2, HS3ST5, HS6ST2, HS6ST3, HSD17B2, HSD17B4, HSDL2, HSF2BP, HSPA12A, HSPE1-MOB4, HSPG2, HUNK, HYCC2, ID3, IFNAR2-IL10RB, IFNGR1, IFNGR2, IFT56, IFT80, IGBP1, IGF1R, IGF2R, IGSF1, IGSF11, IKBKB, IL10, IL17RA, IL18RAP, IL1RAPL1, IL1RAPL2, IL23R, IL6ST, ILDR2, ILF3, IMMP2L, ING3, INHBA, INIP, INO80, INO80C, INPP4A, INPP4B, INPP5A, INPP5F, INTS3, INTU, IPCEF1, IPO11, IPO9, IPPK, IQCF1, IQCH, IQGAP2, IQSEC2, IQSEC3, IRAG2, IST1, ITFG1, ITGA1, ITGA9, ITGAL, ITIH1, ITPKB, ITPR2, JADE2, JAK2, JAML, KALRN, KATNAL2, KAZN, KBTBD12, KBTBD8, KCNC2, KCNH1, KCNH8, KCNIP4, KCNJ6, KCNJ8, KCNK12, KCNK15, KCNK2, KCNMB4, KCNN3, KCNQ3, KCNQ5, KCNT1, KCNT2, KCTD16, KDM3A, KDM5A, KDM5B, KDM6A, KDM7A, KHDC4, KIAA0232, KIAA0319L, KIAA0408, KIAA0753, KIAA1210, KIAA1328, KIAA1549, KIAA1671, KIAA1958, KIF13A, KIF15, KIF16B, KIF1A, KIF25, KIF27, KIF3C, KIF4B, KIF5C, KIF9, KIFAP3, KIFC3, KIR2DL1, KIR2DL3, KIT, KIZ, KL, KLF12, KLF17, KLF9, KLHDC1, KLHDC10, KLHDC8A, KLHL1, KLHL36, KLHL4, KLHL7, KLK10, KMT2B, KMT2C, KNDC1, KPNA5, KREMEN1, KRTAP21-2, KSR2, KYNU, LAMA2, LAMA3, LAMA4, LAMC1, LAPTM5, LARGE1, LARP1B, LENG8, LEPR, LGR6, LHFPL2, LHFPL3, LHX5, LHX8, LIMCH1, LIN52, LIN7A, LIN7C, LIN9, LINC02210-CRHR1, LINS1, LIPA, LIPC, LIPE, LMAN2, LMAN2L, LMNA, LMO7, LMOD1, LNP1, LNPEP, LNX1, LNX2, LOC127814297, LOC400499, LONP2, LONRF3, LPAR1, LPGAT1, LRBA, LRP1, LRP1B, LRP2, LRP6, LRPPRC, LRRC27, LRRC40, LRRC49, LRRC56, LRRC66, LRRC7, LRRC8B, LRRC8D, LRRIQ3, LRRTM3, LSAMP, LSP1, LUZP2, LYPD6, LYPLA1, LYPLAL1, LYRM4, LZTR1, M1AP, MACF1, MAEL, MAFG, MAGI1, MAGI2, MAGI3, MAML3, MAN1A2, MAN2B1, MAOA, MAP2K5, MAP3K20, MAP3K3, MAP3K5, MAP4, MAP4K3, MAP4K4, MAP7, MAPK1, MAPKAP1, MAPT, MARCHF4, MARK1, MAST2, MAST3, MAST4, MAZ, MBD5, MBTPS1, MCC, MCF2L2, MCM6, MCMDC2, MCOLN2, MCPH1, MDFIC2, MDGA2, MDH1, ME1, ME3, MECOM, MECP2, MED12L, MED13L, MED24, MEF2A, MEGF11, MEGF8, MEI4, MEIKIN, MEIS1, MEMO1, MEOX2, MEP1B, METTL15, METTL24, METTL25, MFNG, MFSD6, MGAM, MGAM2, MGMT, MGST2, MICAL3, MID2, MIER1, MIGA1, MINPP1, MKI67, MKKS, MKLN1, MKRN1, MLH1, MLLT3, MLXIPL, MMP26, MOB4, MOBP, MOCOS, MORC2, MORC3, MORN2, MOXD1, MPHOSPH10, MPP4, MPZL1, MRNIP, MROH1, MROH5, MROH9, MRPL11, MRPL18, MRPL20, MRPL42, MRPS28, MRPS35, MRPS6, MRTFA, MRTFB, MS4A12, MSRB3, MTCL1, MTF2, MTG1, MTLN, MTM1, MTMR12, MTMR2, MTMR3, MTREX, MTSS1, MTUS2, MUSK, MUTYH, MVB12B, MX1, MXRA8, MYADM, MYBPC1, MYCBP2, MYH15, MYO15B, MYO18B, MYO1D, MYO3B, MYO6, MYO7A, MYO7B, MYO9A, MYPN, MYRIP, MYT1L, NAA25, NAALAD2, NAALADL2, NAB1, NAPEPLD, NAT10, NAV1, NAV2, NAV3, NBAS, NBEA, NBPF11, NBPF12, NBPF14, NBPF20, NCKAP5, NCOA1, NCOA3, NDFIP2, NDUFA12, NDUFB6, NDUFS6, NECTIN1, NEDD9, NEGR1, NEK11, NELL1, NELL2, NEMP2, NEO1, NEURL1B, NEXMIF, NF1, NFASC, NFAT5, NFIA, NFKB1, NFXL1, NHSL2, NIBAN2, NIBAN3, NID1, NIT2, NKAIN2, NKAIN3, NLRP1, NLRP9, NMBR, NMNAT2, NMT2, NNT, NOL10, NOL4, NOL7, NOL9, NOM1, NOP14, NPAS3, NPIPA1, NPIPB2, NPPA, NQO2, NR1H2, NR6A1, NRG2, NRG3, NRL, NRXN3, NSD1, NSG2, NSL1, NSMCE2, NSMCE4A, NT5C2, NTNG1, NTRK3, NUMA1, NUP160, NUP205, NUP210L, NUP35, NUP62CL, NVL, NWD1, OAS2, ODF2, OGDH, OLA1, OLR1, OMA1, OPHN1, OPRD1, OPRL1, OR11A1, OR9Q1, ORC5, OSBP, OSBP2, OSBPL10, OSBPL2, OSBPL3, OSBPL6, OTUD3, OTUD5, OTUD7B, OVOL2, OXR1, OXSR1, P2RY8, P4HTM, PACRG, PACSIN1, PAFAH1B1, PAG1, PAIP2B, PAK1, PAK1IP1, PAK3, PALLD, PALS2, PAN3, PAQR5, PARD3B, PARP1, PATE1, PATJ, PAX4, PBRM1, PC, PCBP3, PCDH11X, PCDH15, PCDHA1, PCDHA11, PCDHA12, PCDHA13, PCDHA2, PCDHA3, PCDHA5, PCDHA6, PCDHA7, PCDHA8, PCNX2, PCSK5, PDE10A, PDE11A, PDE1A, PDE4B, PDE4D, PDE6A, PDE6B, PDE6C, PDE8A, PDE8B, PDK3, PDLIM4, PDLIM5, PDZD2, PDZD8, PECAM1, PEDS1, PEDS1-UBE2V1, PELI2, PEX26, PFKP, PGAP4, PGBD5, PGLYRP4, PHACTR1, PHACTR2, PHACTR4, PHB2, PHEX, PHF20, PHF21B, PHF3, PHF6, PHGDH, PHKA1, PHKG2, PHLPP1, PHTF1, PI15, PI4KA, PIAS1, PIBF1, PIGK, PIGU, PIGX, PIK3C2B, PIKFYVE, PIP5K1A, PIP5K1B, PITPNM3, PKIB, PKN2, PKP2, PKP4, PLA2G4A, PLA2G6, PLB1, PLCB1, PLCE1, PLCG2, PLCL2, PLD5, PLEKHA7, PLEKHG1, PLEKHG4B, PLEKHG5, PLEKHH2, PLG, PLPP3, PLPP4, PLPPR2, PLPPR4, PLS1, PLXDC2, PLXNA2, PLXNA4, PLXNC1, PMEL, PMF1, PMF1-BGLAP, POLD3, POLN, POM121, POM121C, POTEA, POU6F2, PPA2, PPARG, PPFIBP1, PPIG, PPM1A, PPP1R12A, PPP1R12B, PPP1R13B, PPP1R14C, PPP1R14D, PPP1R16B, PPP1R1C, PPP1R8, PPP1R9A, PPP1R9B, PPP2R2B, PPP2R5A, PPP2R5C, PPP3CA, PPP3CB, PPP3R1, PRDM6, PREX2, PRH1, PRICKLE2, PRKAA2, PRKAB2, PRKACA, PRKAG2, PRKCB, PRKCE, PRKCH, PRKCI, PRKCQ, PRKG1, PRKG2, PRKN, PROK2, PRPF40B, PRPSAP2, PRR33, PRRC2A, PRRC2C, PRRT3, PRSS41, PRUNE1, PSMD1, PSMD6, PSME1, PTBP2, PTBP3, PTCD1, PTEN, PTGR2, PTN, PTPN13, PTPN14, PTPN22, PTPN3, PTPN5, PTPRD, PTPRG, PTPRJ, PTPRK, PTPRN2, PTPRO, PTPRR, PTPRT, PUM1, PUM2, PUS10, PUS7, PVALB, PVR, PYGB, PYHIN1, QKI, QSER1, QTRT2, R3HCC1L, R3HDM4, RAB11FIP2, RAB21, RAB23, RAB2A, RAB3B, RAB3C, RAB3GAP1, RAB3GAP2, RAB41, RABGAP1L, RABL3, RAC1, RAD21, RAD21L1, RAD51B, RAD54L2, RADIL, RADX, RAET1E, RAI14, RALGAPA1, RALGPS1, RALGPS2, RALY, RAMP3, RANBP17, RAP1A, RAPGEF1, RAPH1, RASAL2, RASGEF1A, RBAK-RBAKDN, RBBP5, RBBP8, RBFOX1, RBFOX2, RBM19, RBM20, RBM22, RBM26, RBM33, RBMS3, RCAN2, RCBTB1, RCCD1, RCOR1, RDX, REEP1, REL, RELN, RERE, RERG, REST, REV3L, RFX2, RFX6, RGS6, RGS7, RGS8, RGSL1, RHBDD1, RHOBTB3, RIC8B, RILPL1, RIMBP2, RIMOC1, RIMS1, RIMS2, RIMS4, RIPOR1, RIPOR2, RLIM, RMDN2, RMND1, RNASEH1, RND3, RNF103-CHMP3, RNF115, RNF121, RNF130, RNF144B, RNF169, RNF2, RNF213, RNF216, RNF217, RNF32, RNF38, RNGTT, RNLS, ROBO1, ROCK1, ROPN1L, ROR1, RORA, ROS1, RPF1, RPL27, RPRD1A, RPRD2, RPS6KA2, RPS6KA5, RPS6KC1, RRBP1, RRP15, RSRC1, RSU1, RTKN2, RTN1, RUFY1, RUNDC3B, RUNX2, RXRG, RYR2, S100B, S1PR1, SACK1F, SAMD13, SAMD4A, SAMD4B, SAMD8, SAMD9L, SAMTOR, SAR1A, SASH1, SAXO1, SBF2, SCAF8, SCAPER, SCEL, SCMH1, SCN11A, SCUBE2, SCYL3, SDCCAG8, SDHAF4, SDK1, SDK2, SEC63, SELENOF, SELP, SEMA3C, SEMA3E, SEMA5A, SENP6, SEPTIN10, SEPTIN11, SEPTIN9, SERINC2, SERPINB9, SETDB2, SETMAR, SEZ6L, SFMBT1, SFXN5, SGCD, SGIP1, SGMS1, SGSM1, SH2D1A, SH3GL2, SH3GLB1, SH3KBP1, SH3PXD2B, SH3RF1, SH3RF3, SHANK2, SHC3, SHISA6, SHOC1, SHROOM3, SHROOM4, SIAE, SIDT1, SIK2, SIK3, SIPA1L1, SIPA1L2, SIRT5, SKAP2, SLAMF1, SLAMF6, SLC10A1, SLC10A7, SLC13A4, SLC15A5, SLC16A2, SLC20A2, SLC22A15, SLC22A2, SLC22A23, SLC22A24, SLC24A1, SLC24A2, SLC24A3, SLC25A17, SLC25A42, SLC25A46, SLC26A11, SLC2A12, SLC2A7, SLC30A6, SLC30A8, SLC35D4, SLC35F1, SLC35F3, SLC36A4, SLC37A1, SLC37A3, SLC39A9, SLC44A3, SLC44A5, SLC49A4, SLC4A1, SLC4A4, SLC5A1, SLC6A6, SLC71A1, SLC8A1, SLC8A3, SLC9A9, SLC9C2, SLCO1C1, SLCO3A1, SLF1, SLF2, SLIRP, SLIT2, SLIT3, SLK, SLMAP, SMARCAD1, SMARCC1, SMC5, SMC6, SMG6, SMG9, SMIM36, SMNDC1, SMOC1, SMOC2, SMPD3, SMURF2, SNCAIP, SNRK, SNTG1, SNTG2, SNX13, SNX14, SNX18, SNX27, SNX29, SNX3, SNX8, SOBP, SOCS5, SORBS2, SORCS1, SORCS2, SORCS3, SORL1, SOWAHC, SOX5, SOX6, SPAG1, SPAG17, SPART, SPATA17, SPATA18, SPATS2, SPATS2L, SPECC1L, SPHKAP, SPI1, SPIDR, SPIN1, SPINK8, SPNS2, SPNS3, SPOCK1, SPON2, SPTA1, SPTAN1, SPTBN2, SPTLC3, SPTSSB, SRGAP1, SRGAP2B, SRGAP3, SRL, SRPK2, SRPX, SRRM1, SS18, SSBP2, SSBP3, SSC4D, SSX2IP, ST13, ST14, ST3GAL3, ST3GAL6, ST6GALNAC3, ST6GALNAC5, ST7, ST8SIA6, STAB1, STAG1, STAG2, STAMBP, STARD13, STARD4, STIL, STIM1, STK32A, STK32B, STK39, STON2, STRA8, STT3B, STX11, STX7, STX8, STXBP6, STYK1, SUGCT, SUMF1, SUPT20H, SUPT3H, SV2C, SVEP1, SWT1, SYCP1, SYCP2, SYCP2L, SYN2, SYN3, SYNE1, SYNE2, SYNGAP1, SYNJ2, SYNJ2BP-COX16, SYNPR, SYT11, SYT12, SYTL2, SYTL5, TAC1, TACC1, TACC2, TADA3, TAF4, TAF4B, TAFA4, TAMM41, TANC2, TANGO2, TANGO6, TARBP1, TARS3, TAS2R31, TBC1D14, TBC1D16, TBC1D30, TBC1D32, TBC1D4, TBC1D5, TBCEL, TBL1X, TBX15, TBXAS1, TCAF1, TCAF2, TCEANC2, TCERG1L, TDG, TDP2, TDRD5, TEF, TENM1, TENM2, TENM4, TENT5D, TES, TET2, TEX11, TEX55, TFAP2C, TFCP2, TFDP2, TFR2, TG, TGFA, TGFBR3, THADA, THOC2, THRB, THSD4, THSD7A, THSD7B, TIAM1, TIAM2, TIPRL, TJP2, TLCD4, TLCD4-RWDD3, TLK1, TLL1, TMEM108, TMEM115, TMEM117, TMEM120B, TMEM132D, TMEM135, TMEM164, TMEM170B, TMEM178B, TMEM18, TMEM182, TMEM184A, TMEM202, TMEM220, TMEM266, TMEM45A, TMEM50B, TMEM65, TMEM87A, TMIGD3, TMPRSS11A, TMPRSS12, TMPRSS15, TMPRSS2, TMTC1, TMTC3, TNIK, TNKS, TNKS2, TNNI3K, TNR, TNS3, TOGARAM1, TOMM20, TOMM40L, TOP1, TOR1AIP2, TOR3A, TP53BP2, TPGS2, TPH2, TPM2, TPST1, TPTE, TRABD2B, TRAF3, TRAF3IP2, TRAPPC6B, TRAPPC9, TRDN, TRIM17, TRIM2, TRIM33, TRIM4, TRIM44, TRIM62, TRIM71, TRIM9, TRIO, TRMT1L, TRPC1, TRPC3, TRPC5, TRPC5OS, TRPC7, TRPM3, TSGA10, TSHZ2, TSKU, TSLIG1, TSNARE1, TSNAX, TSPAN11, TSPAN12, TSPAN8, TTC13, TTC23, TTC28, TTC6, TTC7B, TTLL5, TTLL9, TULP4, TXLNA, TYROBP, TYW1B, UACA, UBA6, UBAP1, UBAP2L, UBASH3B, UBC, UBE2E2, UBE2F, UBE2G1, UBE2W, UBE4B, UBL7, UBQLN4, UBR2, UBXN1, UCHL3, UGGT1, UGT2A1, UGT2A2, UGT2A3, UGT3A2, UIMC1, ULK4, UNC13A, UNC13C, UNC5A, UNC80, URB1, USF3, USH1C, USH2A, USP15, USP20, USP24, USP34, USP4, USP6NL, USP9X, USPL1, UST, UTP4, UTRN, UVRAG, VAV2, VAV3, VCAN, VCL, VEGFC, VPS13A, VPS13B, VPS26A, VPS53, VTCN1, VTI1A, VWA3B, VWA8, WAPL, WARS1, WASF1, WASHC2C, WDFY2, WDFY3, WDPCP, WDR35, WDR44, WDR59, WDR64, WDR93, WDSUB1, WFDC11, WHRN, WIF1, WIPF3, WLS, WNK3, WWOX, WWP1, XIRP2, XKR3, XKR4, XPNPEP3, XPR1, XRCC4, XRCC5, YAE1, YBEY, YWHAZ, YY1, ZBBX, ZBED6, ZBTB16, ZBTB20, ZBTB24, ZBTB25, ZBTB38, ZBTB40, ZBTB8A, ZBTB9, ZC3H11A, ZC3H11D, ZC3H13, ZC3H14, ZC3H3, ZC4H2, ZCCHC7, ZCWPW2, ZDHHC14, ZDHHC15, ZDHHC3, ZDHHC9, ZFAT, ZFHX3, ZFP2, ZFP37, ZFP64, ZFPM2, ZFX, ZHX3, ZKSCAN7, ZMAT4, ZMYM1, ZMYM4, ZMYND8, ZNF114, ZNF174, ZNF254, ZNF257, ZNF280B, ZNF280C, ZNF282, ZNF318, ZNF326, ZNF35, ZNF385D, ZNF397, ZNF410, ZNF430, ZNF521, ZNF536, ZNF575, ZNF607, ZNF608, ZNF618, ZNF644, ZNF664, ZNF680, ZNF684, ZNF717, ZNF727, ZNF75D, ZNF773, ZNF784, ZNF804A, ZNF804B, ZNF827, ZNF831, ZNRF2, ZNRF3, ZPBP, ZRANB3, ZSCAN12, ZSCAN25, ZW10, ZZZ3
Column: pnas.1910278117.sd03.xls-Sheet1-Overlap_Gene

Paper: PMC7334450 (part 2 of 3)
